Paper: PMC11153663
Gene lists read by software from the paper's tables and supplementary files (Rummagene). Names were converted to human gene symbols, whatever the organism studied; row order is not kept.

Column: fmolb-11-1339973.nxml-TABLE_2-Targets
Genes (5): SRC, CASP3, ESR1, EGFR, MAPK1
